Paper: PMC4657897
Source: Rummagene, which extracts columns of genes from supplementary tables. Genes are given as human symbols even where the study used another organism, and not in the table's order.

Column: pone.0143373.s002.docx-0-Gene
Caption: **S1 Table**  List of variants in the targeted genes (coding exons and UTRs, with 10 bp of intronic flanking regions), which were identified by each enrichment method, in Patients #1 and #2.(DOCX)  Click here for additional data file
Genes (28): ABCC8, BBS1, BBS12, BBS2, BBS4, BBS9, BDNF, CEL, CEP290, EIF2AK3, FOXP3, GLIS3, GNAS, HNF1A, HNF1B, INS, KCNJ11, LEPR, MKKS, MKS1, NEUROD1, NEUROG3, PCSK1, PDX1, PTF1A, SDCCAG8, WDPCP, WFS1
